Paper: PMC12721125 (part 18 of 164)
Source: Rummagene, which extracts columns of genes from supplementary tables. Genes are given as human symbols even where the study used another organism, and not in the table's order.

Column: peerj-13-20467-s006.xlsx-c5_go_v2023_2_Hs_symbols-Unnamed_58
Genes (2098): VPS4A, MYT1L, UBE2K, C9orf72, SLC6A20, CLTCL1, FABP3, HSPBP1, CAMK2A, FERMT1, CEP120, F2RL1, KCNE2, SEPSECS, HCRT, PXN, ZDHHC12, CD19, PELI3, DRD2, PIH1D1, MRPS22, OR10A4, AVP, GBP6, RBBP4, CCL16, AGPAT1, SPTBN4, BMP6, SMARCC1, SIRT2, SYT7, PTEN, GOLPH3, F2R, ESRRG, PRMT7, CTSL, HTR2B, FGF4, MAP2K5, PALS1, EXOSC6, CLSTN3, NOS2, IFT52, NKX2-3, NSD2, PGAP2, CACNA2D3, CD36, TMC1, PKN2, BCL9L, OSBPL10, FOXA1, EIF2AK3, HHAT, TNP1, DAW1, MGST3, DPF2, CNOT9, CPLX2, SMAD3, FGFR1, RBPMS2, FGF21, ROBO2, FGG, PTPN2, ANGPTL2, E2F1, HRC, ANXA6, P2RX4, ST8SIA2, HLA-E, CNTF, NDUFB9, NDUFA10, SNRPD3, HPD, CD79B, CAPZA3, IL23A, TBC1D10A, CYP4F2, ULBP1, NEDD4, NDUFB2, APOC1, DLG3, CCNQ, RAB11FIP5, CFAP161, OVOL2, PKHD1, MBD3, CPT1B, FAT4, MTDH, VCAM1, ATM, PSMD12, TRPA1, HDAC7, PHLDB2, EIF2B1, IFITM5, S100A12, ANKRD49, COX8C, SENP1, FAM3D, SPRY1, CELA1, SLFN13, HMGCS2, SIRT1, CDCA8, MDK, CLU, USP44, CLNK, P2RY12, CACNA1A, CYP4F12, NUMB, GYPA, EPS8L3, PTX3, MAPK7, SOD2, FOXH1, JMJD6, CNOT6L, UPP1, KIF5B, DNMT1, C5AR1, AZI2, APOH, CHRNB2, EIF2B2, COXFA4, FOXJ1, EEF2K, RHEB, CHST15, RIPK2, PKP2, ATP6AP1, HDAC1, C6, FBXW7, NR1H2, NEDD4L, BCL2L1, ETFRF1, YWHAG, VAMP8, STX3, HCRTR1, RANBP9, MINAR1, PPP1CC, SLF1, KCNC3, WDR1, HLA-C, PARP16, DSG1, KMT5B, DCTN5, EPHB1, JAK1, CDKN1A, PLD6, SLC10A1, RBPJ, KMT5A, POU3F2, FZD5, DRC4, BRAF, TRIB1, NPNT, PCBD1, PEMT, PDX1, DKC1, SWI5, CWF19L2, SMPD3, ARFIP1, CALCOCO1, IFNA7, DDX11, NDST4, CMKLR1, NUP153, HIPK1, ASB2, PTK2B, SPRY2, SLC30A1, SERPINH1, KL, GPR155, GABRD, SLC1A4, ACSM1, IRX2, TNIP1, CSNK1D, LAMB3, CTPS2, PDCL3, TSC22D3, ELANE, APELA, SEMG2, DECR2, IL6R, NPR1, PRKD1, FCHSD2, KIFAP3, SMYD2, LRP4, PLEKHM1, P4HA3, SLC7A5, FRZB, GART, GOLGA8N, C1QTNF3, PITX3, IRGM, CABP4, PACRG, GPHB5, MED31, SOD1, SLN, CACNB1, SMAD7, ATP6V1C1, MSR1, CCM2, KDM6B, NEUROD1, AGTPBP1, PARP6, CBARP, CXCR3, KCNJ4, TAP1, NDUFA2, OC90, CDC42BPG, JRK, ATP5F1A, TACR2, INHBB, STUB1, DMC1, BICRAL, EIF3H, HEY1, IQUB, CTC1, TGFBRAP1, AKT3, SEC13, PTBP1, PIAS1, SACK1H, CCL17, IRF5, EHD3, CHI3L1, GDF3, ASH2L, PF4, IL10RA, ACLY, IGFALS, FAS, CSNK2A2, EYS, FOXA2, SELENOS, ASIC3, TGFB3, DEFA1B, ERBIN, RPS6KB1, MARK1, ZW10, NOTCH1, KCNH6, RIMS2, DAND5, NR1H4, DDX3Y, HLX, SWAP70, THBS1, GP5, UNC13A, LSM1, FRMD7, GBA1, IFI16, EFR3A, CXCL5, GNAS, ORMDL3, PITRM1, MBL2, HCFC1, CRH, AQP9, BAG4, CEP63, CHP2, CCDC39, BGLAP, LZTS2, MFN2, MTMR3, PKD2L1, MYO1C, DKK4, NUP210, DENND4B, SLC7A11, MAP1S, DAZL, INS, MAGEF1, NR3C1, MRPS12, SIRPA, SLC18A2, PDE9A, EIF3D, BBC3, MACROH2A1, ERGIC3, PPP1CA, DRG1, ANGPT4, LAG3, AIMP1, FMN1, SGPL1, RABGEF1, HRNR, DHX8, CFAP97D1, CXADR, ANO6, KAT2A, IL4, NEIL2, GMFB, CCNG1, MMP2, PPP1R2C, ATP7A, ADRA2C, SSH2, HOMER1, ETV5, SLC26A9, OXTR, CASR, PPARGC1A, BAIAP2, GAPDH, NCOA1, LAMA2, TPPP3, BTRC, GPR137B, INSM1, MED21, GPER1, HOXA13, NEIL1, EXOC3, JMJD4, NUP62, KAT7, PAK1, TP53RK, SERPINB2, CHST4, DCP1B, LHFPL2, NLGN3, FAM20C, GPR143, MAGED1, CDK7, COL5A1, ARHGAP24, CD22, LPXN, ETFDH, ENO1, DGKE, THNSL2, AURKB, H6PD, STK11, MFHAS1, NSUN2, FBP2, NCAPD3, PPP3CB, TASOR, HDAC2, FGF10, CYBA, CCL1, MCU, HYAL3, CNOT10, FER, ECHDC3, SCRIB, LPAR4, SLC38A10, CNTN2, CXCL10, CDKN1C, NDUFS6, C1S, SLC1A1, MYSM1, CX3CR1, ENOPH1, PRKCI, TIMM21, BAZ2A, LAMP2, CBLN4, RAB35, ITGBL1, P2RX7, APOA2, ARL2BP, CRHR1, SIAH2, CCAR2, SLC5A2, CD44, TRAF2, GZMB, EFHC1, WNT4, PROX1, CORO1A, NEUROG3, KRTAP4-5, PRKACA, GPR88, RAC1, HTR5A, COL10A1, CHD2, GRIA3, ATP13A3, ANKS1A, GHR, ICMT, CAMK1, ROM1, LRCH4, CAMK2G, SLCO2B1, LRFN1, SLC25A46, TLR9, FZR1, TACSTD2, BMP10, PDGFB, AMIGO3, OST4, PRSS37, LCP1, GMFG, WAPL, DOCK2, CASTOR2, NDUFB1, AFG3L2, TBX21, LMOD2, ALDOA, ELSPBP1, FYN, GALNT12, EPHB2, GNA12, NDUFAB1, COL9A2, BZW1, DHRS2, SLC11A2, LYPLA2, ISLR2, ARHGEF3, CLTA, COL4A1, CCL5, KLRF2, IL1B, SLC27A1, CEP131, WNT3A, MBLAC1, COG1, PDE1B, SRC, MICOS10-NBL1, LRP8, GRHL2, DPEP1, FGF1, KNTC1, ETV1, CEACAM1, PARN, ATP6V0E1, SEMA4D, DEDD, NOS1AP, XBP1, AXIN1, MTMR2, CCNB1IP1, ZFP36, FAM162A, TBC1D20, SUCLG1, EIF3E, DSG2, EPC1, PLG, SLC12A5, PDE4D, CELSR2, PARP1, MAPK8IP3, BORCS5, VEGFA, F8A3, CMA1, AMIGO2, ZMYND8, PKD1, CHST11, HLA-DMB, WNT2, TMEM106A, KIF3A, PHB1, CCDC42, CCL2, TP53BP1, FST, TAF4B, CHUK, CLIP3, RTN4, HRAS, COQ3, TMSB4Y, CDK5RAP3, EPN2, FLII, FOXP3, WNK3, OSM, DPM3, CIDEA, CD63, RNF4, PHKG2, FGA, MMD, IFNB1, EIF2AK2, DLG1, CTLA4, ATP2A1, RAP1GAP, CTSZ, GFRA4, PRNP, SHLD2, AR, CTNS, BST2, RPS4Y2, TGFB2, RASGRP4, TBL3, MMP21, KIT, LRRK1, QSOX1, CD40LG, GCSAM, PROP1, TICAM2, GSK3A, PBK, BDKRB1, GRIN2A, RHOT2, BCAR1, CUL2, BCL2, OSBPL3, EDN3, PGLYRP4, CYP8B1, FLOT1, RB1, MYC, ALG1L2, PIK3CB, CFD, ARID1A, CRMP1, MRPL33, CCR4, ARX, PLA2G7, ECHDC2, PELP1, TREX2, HOXA11, NRROS, RAB8A, NOP53, SEPTIN6, RTL10, PDZK1, ERCC4, KLRC1, KRT14, KHDRBS1, CTDP1, RFPL1, GJC3, DKK3, TFAP2A, BBS12, TNFSF4, INSR, STIM1, GSK3B, MAPRE3, RSL1D1, NCOA2, BHMT2, ITGAL, TENT4B, LTF, IL4R, PNPO, ORMDL2, AREG, WASHC2C, DYRK1A, IDUA, RARG, BICD1, ARFGEF1, LILRB2, PRKN, CFAP20, MAGEC2, HAX1, CDC23, CSPG4, SMARCA5, RPSA2, ATP6V0B, SLC28A2, CCL24, ARMC12, GPX1, GRIN2D, SPP1, SPACA4, CENPVL3, PFKL, SCN5A, CHRM1, ATG3, TREM2, PTPRS, ITGB1, IL5, MRPL34, AZU1, CA14, DTX4, FGR, PLA2G4A, CAMK2N1, BAG6, HOOK3, ANXA3, CRB1, GRP, CAND1, IPO9, VPS37C, BCL6, CAMK4, GRIK2, CCL21, ETAA1, DNAJC13, GRIN3A, CACNA1S, H4C13, MYOF, LY96, CTNND1, EGLN2, CDHR5, MEF2D, HSD11B2, MMP16, NRXN1, GRM5, DYNLRB2, CD9, GABRG1, HCK, MTMR12, APOB, TOPORS, KLF9, SLC15A4, ALDH3B2, SIGLEC5, TLCD1, ANPEP, PHB2, NLRP2B, BIRC5, BUB1B, PLK2, GOSR1, IRX3, ADCY4, TET3, TAS2R41, ARF4, CLASP1, CD86, COX7A1, SPHK2, KCNJ11, GPRC6A, PRAM1, CYP7B1, PTGIS, LRRN1, MOBP, MTPN, RRM2, CACNG7, PTTG1, STAB2, LOC102724560, IFITM2, EGFR, MTA1, SPI1, PIK3R1, RALA, CR1, RBM8A, CTF1, CPSF6, TLR3, HECTD2, DGAT1, AGPAT2, NUP88, SMCHD1, ASAP3, PIK3CG, CHMP5, GSN, IRAK3, HNF1B, MTOR, PDGFRA, PTGS2, THOC1, NCAM1, FFAR1, BOK, SBNO2, CDC73, MEF2A, TMSB15B, FGFRL1, BNIP3L, BDKRB2, CCL19, LIF, SLC13A2, CTNNB1, MTCH2, NDEL1, TNF, GARIN1B, WNT5A, AFDN, SORL1, CRYZL2P-SEC16B, IL33R, HLA-DRB4, MYO6, BLMH, IL12B, TWIST1, HIPK2, LIMS1, ZNF143, SEMA6B, KLF16, BDH1, BMI1, COLEC10, JCAD, GCNT3, GLRB, ACADL, GSC, AKIRIN2, DHX37, PLXNA3, DDX21, IL26, CPNE6, ALB, NPPC, S1PR4, TSC2, MERTK, RPN1, AP2A1, TRIM3, PRR7, ASL, ADA, RMP64, CYP7A1, ATF5, SERPINE2, ZNF326, RNF5, OPN1SW, NAA30, HSPB1, ISL1, ALDH8A1, SYT9, SLC16A8, NTF3, PLK3, MYF6, KCNJ14, TRIM39, DTX3L, CD4, UCHL5, NPAS4, SOX4, ARHGAP6, POLK, TRIM21, GABARAPL2, CCN3, ALS2CL, PSMG2, DCTD, CIITA, MC1R, C4B, CRKL, DLG5, RPP30, DNAJC11, AP1S2, SCN1B, ELOVL3, FGF2, PPP1R1B, ASB8, GSTP1, RPS28, FABP1, NOCT, ITGB3, CTTN, TBX20, TMEM119, GDF5, TTBK2, HYAL2, CDHR3, ASF1B, PDCD6, HMGB2, PECAM1, FOXO4, CHRNA10, NSMCE2, GOLGA6D, PMVK, ASS1, ESD, TRAPPC3, IGF1, CDK20, AUTS2, NSUN3, PTPN6, CDC42EP5, THTPA, FITM2, CUL4A, BIN1, APOA4, HACD1, PLCG1, CARD10, GOLGA8K, HOXC9, MAOB, POTEE, CHRNA1, PPAT, SCARB1, APPL2, CSNK2A1, SUPT5H, KCNJ8, CAV3, AGRP, EGR2, ATG5, IKBKG, PARP10, FGD5, CBX8, CDC25B, BAK1, POU4F1, IL6ST, SF3A3, ZNF703, CITED1, SMAD6, ANO1, SMARCD2, TRIM34, PLK1, ARPC3, DCHS1, MYO1D, SOCS4, UFM1, GPM6A, OSR1, FARSB, CLEC4A, CACNB2, CYRIB, LAMTOR3, EPB41, BCAP31, CCDC51, TBC1D32, DYNC1I1, ATL2, SULT2B1, C1QTNF12, TGFBR3, NR4A3, HTRA2, FUT1, KIAA0319, HSP90AB1, ALOX5, AURKAIP1, DMRT1, RGS2, HHEX, JDP2, BECN1, IL18, DDB1, ACSM4, RYR2, CALR, HMGN2, FLCN, GPC3, EPHA7, APEH, SLC2A13, BARD1, IL1RN, SFXN2, SOX11, NEU3, ANXA2, EFNB1, TUBGCP5, IRS2, CENPS, MTRFR, FETUB, FOXN4, TOX, C1GALT1C1L, CD6, MED19, CHMP4B, CBFA2T2, VAMP2, ARIH2, GPD1, NUP155, FANCM, CCR2, LAPTM5, SLC16A6, EXOC1, PTH1R, CNOT4, KRT32, ADCY7, RIF1, ANXA4, SOSTDC1, CEP57, WRNIP1, COL4A3, APLNR, KCNA5, MED29, HNRNPH3, SLC16A3, COL19A1, GABRA4, LRRC38, RBBP6, HTR3C, ATP13A2, PEX14, APLN, CXCL8, SPAG6, XKR4, CD200, ATF7, RALB, AP5B1, MAP6D1, CPN2, ST3GAL6, MPO, ARHGAP42, SNX30, CSDE1, AMFR, H3C2, STX10, CYC1, APEX1, YEATS2, LMBRD1, ATP23, UBE2B, SFTPC, APPBP2, SHROOM2, BCAT1, ATP2A2, SEMA3A, SFTPA1, HDAC6, GATA5, CCL28, NFKBIZ, FARP1, HCAR2, ARB2A, SASH3, MYB, PRKCZ, ASIC1, FGFR3, LMNB2, IWS1, RNF8, HSPA1B, FABP7, GOLGA8H, HCN4, MUC16, FLNA, ARPC4, TRIM24, ZEB2, CHEK1, CCNH, KRT81, AHCYL1, JUNB, SLC16A1, HSPA9, MMP20, FBXO38, LCOR, PIK3C3, FBLL1, HSPD1, IER3, ADCY2, IGHMBP2, NAXE, RPSA, AGAP4, EPHA3, CNOT1, FOXP1, BHMT, TGFA, NDUFB6, NETO2, CNTD1, EIF4G1, FOXC2, SLC39A12, MTIF2, CLOCK, BLOC1S2, ST8SIA4, ID2, LAPTM4B, PRSS1, BCAS2, USP17L15, LIPF, DLX3, HCLS1, HFE, PCK1, OAS1, AP1B1, CXCR2, CST9, DCX, PIM1, RARA, CD3E, MFSD2A, SULT1C4, HAS2, MBOAT2, MMP14, EZR, MYO1E, CDC40, OGG1, RAB7A, EPO, JAK2, DEFA1, TATDN1, GADD45A, ATP6V0A4, COA8, IFNG, BLOC1S6, ARHGEF19, DES, ARID1B, STX4, FXYD1, CHD5, NEFL, CD47, FGF19, TIMD4, PPIA, TRIM52, FOXK2, GLRA1, RHOA, TRIM11, EMP2, SIRT4, S100P, DEPTOR, EFCAB9, GPD1L, CCL3L1, PRTN3, BCL2A1, MYBPH, TOR1AIP2, HIF1A, PPARD, STK39, MLH1, FTO, GDI2, GREM1, WDPCP, MRTFA, SOX9, LYN, EDNRB, ANK3, IFNA21, KHDC3L, CACNG6, FPR1, INPP5D, KPNB1, DUSP22, EDA, OPRL1, ZC3H12A, EFEMP1, DDRGK1, DNAH3, TNIP2, EXOSC5, RELA, ASIP, AKT2, LMAN2, PITX2, KLF2, ALK, GJE1, PPP2R5D, CYP1A1, ARHGAP11B, PHLPP2, EXT2, PINK1, ADCY5, RACK1, CENPW, CASQ1, C4A, SCO2, AP3M1, ALPL, ATP2A3, KIN, MAP2K7, PICALM, MAJIN, LMX1A, CDC42EP1, IFIT2, STX19, KIF17, JAM3, GSDME, MTHFD2L, TCIRG1, DRD1, CLN3, NSDHL, GDPGP1, RING1, MOGAT1, NLGN2, FASLG, EXOC4, AKTIP, BHLHA15, TMEM117, GNA11, RAB11FIP4, BCO1, LMNA, TERF2, WAC, TLR5, C17orf75, APC, KBTBD6, BMAL1, METTL14, KEL, CES3, STMN1, SLC17A7, H2AB3, MAP2K3, OR10T2, ARFGAP3, CDC42EP4, NPY, GPAM, PTPRJ, RUVBL2, AFMID, DAB2IP, APOBEC3F, SH3BP4, TENT4A, DUSP1, ATP2B4, NT5C, LSM10, SNF8, GNA13, HOOK1, MYOC, BDNF, NOL6, SORBS1, GLI1, TGFBR1, CORO1B, ARRDC3, EPPIN, GCNT2, FGFBP1, AMOT, GPRASP1, ARHGEF10L, UBTFL1, DNAH11, ACSM2A, DRC9, ARRB2, PRKG1, MAP4K2, PRELID3B, EP300, ELOB, WNT8A, FES, CC2D1B, OPRD1, FKBP4, CCDC63, CADM4, SPCS2, ARHGAP40, GIP, SF3B1, PACS1, CHRM2, PLSCR1, SCT, COL4A2, RPL7L1, CX3CL1, ANO5, DDIT3, CD74, IKBKB, NRP2, SMAD1, NHLRC1, DCTN1, GNGT1, CDK6, ATOH7, STXBP4, PTCH1, LMNB1, RBP3, KRT6C, TAF11L7, HTR2A, ZNRF1, HSD17B6, DDX60, SYT15, IRAK1, BACE1, TBX18, CEP295, PIP4K2A, DLL4, CPEB1, CHRNA7, VMP1, ROCK1, RTN2, CAV1, CASP8, TRPM7, MAVS, RIPOR2, SLC8B1, ARPP19, FOLR1, BAD, CXCR4, CCT5, PTPN11, SETX, ANK2, TCF7L2, SMS, TFR2, DNPH1, USP11, CHRDL1, GRK7, SERPIND1, IL21, LRRC17, PRKACG, GLIS3, CYP11B2, KIR3DL1, MED4, CATSPER4, FBXO7, SEC31B, NR4A2, RPA3, ENPP1, STK25, LARP4B, LHX1, HYAL4, MRPL41, LRIG2, TBXAS1, SPEF1, BCR, COPB1, MICAL1, TPI1, FOXK1, ASAP1, CDKL5, TRIM65, ANKRD6, CNTN1, IRX1, AICDA, LEMD2, RFC2, VAMP5, DNM1L, KITLG, TUNAR, BUD23, FGFR2, KNSTRN, B4GALNT1, PHAX, HS3ST3A1, GRIN1, KIF20B, GCKR, GOT2, SRF, CHMP2B, CCL27, ASXL3, TAF11L12, AQP1, CDK9, ATP5F1B, KCNIP4, PABPC1, GRID2, DLG4, FGF8, AQP3, APC2, S1PR1, ADRA1A, TP53I3, BTN1A1, SLC3A2, ZDHHC17, APCS, EMILIN1, COX4I2, KCNC2, CCL7, RUNX1, H2BC26, CDC6, SOS1, CTCF, TXNRD1, CCL25, WIPF3, VPS53, FBXW11, RPS26, COL1A1, PYDC2, ANXA1, CEBPA, RAET1G, AEBP1, CRHBP, FKBP1B, SLX1A, DNAL1, CCL26, SGSM2, CDH1, SEC24B, EIF2AK4, GAS2, SNX12, SLC1A2, LCTL, KIF18A, RSPH1, KCNK4, FECH, LRIG3, WIPI1, RCN3, TMEM161B, DUSP6, NFKB1, KCNQ1, PLCG2, DYNC2LI1, AURKC, MGLL, EXOSC1, RB1CC1, ROR2, GPX2, GPRC5A, CAPN1, FXYD3, DHX9, SHLD3, SYK, CGA, FIS1, ECH1, CBX3, GNAI3, SLK, BMPR2, STAT6, C2CD5, GNA15, SPRR2G, HES5, CRYBA2, BBOF1, ZMPSTE24, CRTAM, TSPO, COTL1, ALDH1L2, PPIF, C9, BLOC1S3, MYL9, RPS7, RPS16, HEYL, CYFIP1, BUB1, PWWP2A, CCL3L3, OR5F1, TRMT2A, ACOT8, SKP1, SSNA1, COX14, NAA16, PYCARD, BAIAP3, PFDN2, SRARP, RAB8B, IGF2R, MORF4L1, ADA2, MYMK, CENPE, S1PR3, CAPZB, TMEM64, AKAP13, TRPV6, GLMN, SGPP1, MYH10, GHSR, NEBL, MIF, RAB11B, IHO1, GMNN, ATP2B3, SETDB2, GSDMA, HTR7, ACOX1, SLC18A3, IGFBP5, HGF, P2RY6, COL3A1, AP1S3, AUP1, CALM1, POLR2K, JAG1, ERN1, CHCHD6, ALG3, NR1H3, JAM2, MCUB, LEP, IL12A, SLC7A14, MT-ND4, TYROBP, ZRANB3, DSG3, CYFIP2, HTR3E, CCR8, LTB, RPA4, CHMP4C, SGTA, FAR2, CD70, RPS13, KRT75, DISP3, SLC7A8, REST, RTKN, CD28, LYG2, REEP4, PON1, CBL, MED1, ATF7IP2, RAP2C, GNAI2, TFAP4, CALHM3, KCNE4, HDGFL2, BRSK2, ST3GAL5, CXCR5, DSTN, NME1, HAO1, RAB20, PVR, SYCP1, SMO, ATP5MK, HDAC10, TMPRSS6, MRPL58, DCDC2, RGS9BP, LBP, TAOK1, TBX5, DKK1, NPPA, APOA5, INO80B, TMEM107, SLC4A4, SV2B, CHAC1, ATP2B2, RAB29, NCOA4, DBI, S100A14, XIAP, TP53, BCAS3, MIEF1, EDN1, CCR7, BUB3, CDC37, PPARG, NOS3, KATNB1, CCL23, DNAJB5, SEC22B, GABRP, MLPH, HMOX1, CACNB3, TGFB1, BHLHE40, DLX1, RPL37A, TAMALIN, CFTR, KCNAB3, NPR2, SLC7A9, GNPDA1, AXL, GRK1, CYP4F11, ALPI, ANKS1B, IL23R, TERB1, OCLN, BCAR3, ATN1, BAG3, SNCB, DPH3, HBB, BMP7, NOD2, FAP, INTS9, CDH13, CHST3, JAK3, TFE3, PRICKLE1, PFN2, KIF4A, KCNJ13, GOLGA2, TBXA2R, CD160, ORM1, CIB2, SRPX2, SGF29, GLB1, SNCA, TRIM41, APBB1, EPHA2, PNP, LILRB1, IL10, CCN1, CCL3, MLST8, UCP1, ST6GAL1, AMOTL2, UNC13B, ATXN1L, GNB2, HBD, CYP2U1, CLCN2, TMEM14A, AKR1D1, JAGN1, ATP5MG, WNK1, SLC19A2, CD79A, CALCR, GJD3, ZDHHC2, CHRNA6, PPP1R3E, SPSB1, NF1, PPP1R3F, FCN3, NDE1, CAPN10, HMGB1, PRDX5, CALM3, TAF4, ASPM, CIRBP, FXR1, GLUD1, CFAP100, EIF4E2, DOCK11, TLR4, MAG, DHFR2, APOBEC3C, KIF14, BRAP, TINF2, PRMT5, IRF4, ARHGAP8, PAFAH1B1, JUP, LIMS2, MCM3AP, CCNB2, BCL2L2, ANKRD23, ATRX, SMURF2, P3H1, PSMC1, PCMTD2, RP1, ATP10D, TAF7, CHPF2, AVPR1A, DDX51, AQP6, UPB1, ITGA7, H2BW1, NANOS2, CFAP69, ANP32B, COL7A1, PDPK1, GAS6, FA2H, NPHP3, BID, CYP2D6, RIMS4, RFLNA, HTT, HIP1R, MAGEA10, CYP3A5, AKIP1, ZCCHC3, BMPR1B, DNAJC5, DDX17, RAB5A, DCAF7, OR13C4, MAOA, MALRD1, NUDT21, ILK, NLE1, GPI, RPS27L, IL1A, LRRK2, PNPLA4, ITGA3, UBR5, RAC2, BRSK1, SERPINA12, FUZ, CDH26, YWHAE, GCLC, GABBR1, CDK1, C3, ITGAM, SLC60A1, DDX25, SLC2A10, TLR2, APOD, ANKRD2, ARHGAP35, CLEC4D, EVX1, ZFPM2, PABPC3, ICA1, ATP1A4, HILPDA, TIMM22, PLAAT1, CLDN7, RASGRP1, CYTH2, RCOR2, CCNT1, SSB, TTK, FADD, SLC38A2, ATP6V0A2, CD8A, ARMC5, MAPT, DUSP18, TNFAIP6, ATP8B2, BIRC3, MMP1, KAT5, ARG2, SLC38A11, FLT1, B9D2, CRACD, PPARA, BCL11A, ARHGAP11A, SLC47A1, RET, BRCA1, HES1, SLC7A6, TRPV1, CYGB, HNRNPA2B1, SLPI, OR10G2, BCL2L11, ELOVL1, B4GALT7, AGER, TIGAR, IGFBP6, NREP, ATP5F1E, ZIC1, VPS35, ST3GAL3, FOXC1, ARF6, FCGR1A, HOOK2, SFN, GRIN2B, MYD88, RHOC, DAB2, IL13RA2, RBM24, BORCS8-MEF2B, CCDC154, RBM14, DHRS7B, CASP1, CD276, DHRS9, ATP5MC2, LRRC7, ARHGEF10, GLI3, NUDT16, CACNG2, BCOR, HLA-DQA2, CCND1, CRACR2A, ZBTB16, ALS2, ENPP3, AMIGO1, KCNH5, CHMP6, BCO2, GPR32, ATP6V0D1, CELF1, GATA3, CDK2AP2, DDIT4, CLDN22, CARD9, EIF3L, SEMA3E, CHKB, ATP6V1H, NUAK1, LIPG, SH2B2, NCSTN, SLC4A5, DISC1, SERPINE1, SIAH1, AGTR1, BFAR, NT5C1B, CSHL1, ACO1, E2F6, SLC22A13, LDLR, CATSPERZ, MAPK1, STAT3, FOXJ2, DONSON, EMC4, CUL3, ATAD3A, SLCO1B1, IDS, ANKRD53, HPX, TENM1, IL17RA, ARPIN, FAIM, AQP11, NEU2, PEX19, HLA-A, HS2ST1, CLDN14, RS1, CD83, GHRL, MSL1, BRCA2, OSR2, SPINK13, POLA1, PNKD, OR1A2, EYA3, PABPC4, TOMM22, LCE3D, RAG2, TNFRSF21, YAP1, FCF1, CEP97, XPO4, POU4F2, MECP2, PPM1A, SFSWAP, CYP2B6, CDS1, NBN, CDH2, CYP39A1, LHX5, VTN, GGA3, KRTAP10-8, ETFBKMT, MEF2C, SPTBN2, CDK5, CREB3L1
